Gene lists read by software from the paper's tables and supplementary files (Rummagene). Names were converted to human gene symbols, whatever the organism studied; row order is not kept.

Genes (18): BCS1L COQ2 COQ6 COQ9 COX10 DGUOK ETHE1 MRPS22 NDUFAF2 SARS2 SUCLA2 SURF1 TK2 TMEM70 TSFM UQCC2 XPNPEP3 YARS2
Column: main.nxml--Gene
Caption: mitochondrial and nuclear genes have been described to cause tubular defects (Tables 1 and **2**)  Genotype phenotype correlation of nuclear DNA mutations involved in mitochondrial cytopathies with kidney involvementRespiratory chain assembly and functionBCS1Lc.296C>Tc.464C>G, c.1057G>ASURF1c.834G>Ac.312del10insAT, 820–824dupTACATCOX10TMEM70c.317-2A>G, (c.470T>A, c.628A>C, c.118_119insGT or c.251delC)c.238C>Tc.316 + 1G>Tc.336T>Ac.578_579delCAc.535C>T, c.359delCUQCC2ETHE1NDUFAF2Mitochondrial protein translationSARS2c.1205G>AYARS2MRPS22Post-translational modification of mitochondrial proteinsXPNPEP3c.931_934delAACADGUOKc.677A>G, c.592-4_c.592-3delTTTSFMSUCLA2TK2COQ2COQ6COQ8B/ADCK4COQ9

Paper: PMC7710892
